Source: Rummagene, which extracts columns of genes from supplementary tables. Genes are given as human symbols even where the study used another organism, and not in the table's order.

Genes (9): BAX, BCL2, GAPDH, GZMB, IL10, IL2, IL6, TGFB1, TNF
Column: proteomes-13-00015.nxml-Table_1-Target_mRNA

Paper: PMC12101295
